Paper: PMC5932428
Gene lists read by software from the paper's tables and supplementary files (Rummagene). Names were converted to human gene symbols, whatever the organism studied; row order is not kept.

Column: OMCL2018-4968321.nxml--Target_gene
Caption: (let-7f, miR-9, miR-16, miR-21, miR-22, miR-29b, miR-99a, miR-125b, miR-128, miR-143, miR-144, miR-155, and miR-200c) (**Table 1**)  Common gene targets of microRNAs with possible role in oxidative stress. Common targets of 13 oxidative stress-modulated miRNAs: hsa-let7f (91 elements), hsa-miR-9 (936 elements), hsa-miR-16 (294 elements), hsa-miR-21 (105 elements), hsa-miR-22 (330 elements), hsa-miR-29b (158 elements), hsa-miR-99a (24 elements), hsa-miR-125b (412 elements), hsa-miR-128 (785 elements), hsa-miR-143 (263 elements), hsa-miR-144 (647 elements), hsa-miR-155 (281 elements), and hsa-miR-200c (34 elements). Listed are 13 gene targets found to be common to 5, 6, or 7 of the 13 oxidative stress-modulated miRNAs. The database used for this analysis was TargetScan [13]. The miRNA-target genes marked in italics have already been validated and described to be involved in oxidative stress responsesZNF618SH3PXD2ATNRC6BCBLCPEB3PPARACLCN5CDC14BLIFRKCNA1USP31tcag7.1228NFIB
Genes (9): CBL, CLCN5, CPEB3, KCNA1, LIFR, SH3PXD2A, TNRC6B, USP31, ZNF618

Column: 4968321.f5.xlsx-Suppl_Table_5-Unnamed_4
Caption: Table 5: common pathways (KEGG pathway IDs) of microRNAs associated with oxidative stress. This table is an Excel format of Table 3  Click here for additional data file
Genes (5): CDC14B, CLCN5, KCNA1, LIFR, PPARA

Column: 4968321.f5.xlsx-Suppl_Table_5-Unnamed_5
Caption: Table 5: common pathways (KEGG pathway IDs) of microRNAs associated with oxidative stress. This table is an Excel format of Table 3  Click here for additional data file
Genes (5): CDC14B, CLCN5, KCNA1, LIFR, USP31

Column: 4968321.f5.xlsx-Suppl_Table_5-Unnamed_6
Caption: Table 5: common pathways (KEGG pathway IDs) of microRNAs associated with oxidative stress. This table is an Excel format of Table 3  Click here for additional data file
Genes (5): CDC14B, KCNA1, LIFR, USP31, ZNF618

Column: 4968321.f1.xlsx-Suppl_Table_1-Suppl_Table_1_Common_gene_targets_of_microRNAs_with_possible_role_in_oxidative_stress
Caption: Table 1: common gene targets of microRNAs with possible roles in oxidative stress. This table is an Excel format of Table 1  Click here for additional data file
Genes (12): CBL, CDC14B, CLCN5, CPEB3, KCNA1, LIFR, NFIB, PPARA, SH3PXD2A, TNRC6B, USP31, ZNF618

Column: 4968321.f3.xlsx-Sheet1-Unnamed_2
Caption: Table 3: common pathways (KEGG pathway IDs) of microRNAs associated with oxidative stress. This table is an Excel format of Table 2  Click here for additional data file
Genes (94): ABL2, ACTN2, ACVR1B, ACVR1C, ADCY9, ALCAM, AMOTL1, ARHGEF7, ARPC1A, BAIAP2, CBL, CDH1, CLDN14, CNTFR, COL5A1, CREB3L2, CREB5, CTNNA1, CXCL11, DCC, DIAPH1, DIAPH2, DUSP6, EFNA1, EIF4E, EPHA7, EPHB2, EPHB4, FGF12, FGF18, FGF5, FOXO1, ID4, IGF1, INHBB, ITGA6, ITGB4, JUP, KITLG, LEP, LIFR, MAP2K7, MAP3K1, MAP3K3, MAPKAPK2, MYH9, NEO1, NFASC, NLGN2, NRP1, NTNG1, PAK2, PAK4, PAK6, PDGFC, PDGFRB, PIK3R3, PIP4K2B, PLXNA2, PPARD, PRKCA, PSEN1, PTCH1, PTPA, RALGDS, RAP1B, RPS6KA4, SDC1, SDC2, SEMA6D, SHC1, SHC2, SLC8A1, SLC9A1, SMAD4, SMURF1, SOCS4, SOS1, SRC, SRF, SRGAP3, SSX2IP, TCF7, TGFBR2, THBS2, TNC, TNFRSF21, TSC1, ULK2, VANGL1, VAV3, VCL, WNT4, YBX3
